Source: Rummagene, which extracts columns of genes from supplementary tables. Genes are given as human symbols even where the study used another organism, and not in the table's order.

Genes (5): GINS2, RRM2, NCAPG, MCM4, CCNB1
Column: ol-21-05-12624.nxml--Gene_symbol
Caption: (log-rank P<0.05; Fig. 4). Further details of the five hub genes are presented in **Table II**  Information on the five hub genes from the protein-protein interaction networkCCNB1GINS2NCAPGMCM4RRM2

Paper: PMC7967975
